Paper: PMC10942353 (part 9 of 9)
Source: Rummagene, which extracts columns of genes from supplementary tables. Genes are given as human symbols even where the study used another organism, and not in the table's order.

Column: media-3.xlsx-SAP25_131-168-TABLE_S2I
Genes (1602): A1CF, AAAS, AAR2, AARS1, AARS2, AASDHPPT, ABCB7, ABCB8, ABCD3, ABCE1, ABCF1, ABHD10, ACAA1, ACAA2, ACADM, ACADVL, ACAT1, ACBD3, ACLY, ACO1, ACO2, ACSL3, ACTA2, ACTB, ACTBL2, ACTC1, ACTL6A, ACTN1, ACTN4, ACTR1A, ACTR1B, ACTR2, ACTR3, ADAM10, ADD1, ADGRL1, ADRM1, ADSS2, AFDN, AFF4, AGAP3, AGK, AGPAT1, AGPS, AGTPBP1, AGTRAP, AHCTF1, AHCY, AHCYL1, AHNAK, AHSA1, AIFM1, AIMP1, AIP, AK2, AKR7A2, ALDH18A1, ALDH1B1, ALDH2, ALDH3A2, ALDH7A1, ALDOA, ALDOC, ALG5, ALG8, ALYREF, ANAPC7, ANKFY1, ANP32A, ANXA2, ANXA5, AP1G1, AP1S1, AP2A1, AP2A2, AP2M1, AP3D1, API5, APMAP, APOO, ARCN1, ARF1, ARF4, ARFGAP1, ARHGDIA, ARID4A, ARID4B, ARL1, ARL6IP5, ARMC6, ARPC2, ARPC3, ASH2L, ASNS, ASPG, ATAD1, ATAD3A, ATAD3C, ATG4B, ATIC, ATL2, ATL3, ATM, ATOX1, ATP13A1, ATP1A1, ATP1B3, ATP2A2, ATP2B1, ATP5F1A, ATP5F1B, ATP5F1C, ATP5F1D, ATP5IF1, ATP5ME, ATP5MF, ATP5MG, ATP5PB, ATP5PD, ATP5PF, ATP5PO, ATP6AP1, ATP6V0A1, ATP6V1A, ATP6V1B2, ATP6V1H, ATXN10, AUP1, B4GAT1, BABAM1, BACC1, BAG2, BAG3, BAG4, BAG5, BAHCC1, BANF1, BASP1, BAX, BBX, BCAP31, BCKDHA, BCL2L13, BLMH, BOLA2B, BRAT1, BRCC3, BRD4, BRMS1, BRMS1L, BSG, BTF3, BTF3L4, BUB3, BZW2, C10orf90, C11orf58, C19orf25, C1QBP, C1orf35, CA2, CACNA2D1, CAD, CALD1, CALM2, CALML5, CALR, CAND1, CANT1, CANX, CAP1, CAPN1, CAPN2, CAPNS1, CAPRIN1, CAPZA1, CAPZB, CAST, CBFB, CBR1, CBX3, CBY1, CC2D1A, CCAR2, CCDC22, CCDC43, CCDC47, CCDC51, CCDC97, CCNK, CCT2, CCT3, CCT4, CCT5, CCT6A, CCT7, CCT8, CD2BP2, CD55, CD81, CD99, CDC25C, CDC37, CDC42, CDC42BPA, CDC42EP1, CDIPT, CDK1, CDK13, CDK4, CDK5, CDKAL1, CDKN2A, CDKN2AIP, CDS1, CDS2, CDSN, CEBPZ, CEPT1, CERS2, CFDP1, CFL1, CFL2, CHCHD2, CHCHD3, CHCHD4, CHD4, CHID1, CHLSN, CHMP4B, CHMP6, CHORDC1, CHP1, CHRAC1, CHST15, CIAO1, CIAPIN1, CISD1, CISD2, CKAP5, CKB, CKMT1A, CLIC1, CLINT1, CLNS1A, CLPP, CLPTM1, CLPX, CLTA, CLTC, CMTR1, CNBP, CNIH4, CNN3, CNOT1, CNOT3, COA6, COG5, COMT, COPA, COPB1, COPB2, COPE, COPG1, COPG2, COPS3, COPS4, COPS6, COPS8, COPZ1, COQ8A, CORO1C, COX15, COX4I1, COX5A, COX5B, COX6B1, COX6C, COX7A2, COXFA4, CPNE9, CPSF1, CPSF2, CPSF3, CPSF6, CPSF7, CPT2, CRKL, CRTAP, CS, CSE1L, CSNK1E, CSNK2A1, CSNK2B, CSTB, CSTF2, CSTPP1, CTH, CTNND1, CTPS1, CTSD, CTTN, CUL1, CUL4B, CUTA, CWC27, CXADR, CYB5A, CYB5B, CYB5R1, CYB5R3, CYCS, CYFIP1, CYFIP2, CYP51A1, DAD1, DBN1, DBNL, DCAF7, DCD, DCTN1, DCTN2, DCTPP1, DDB1, DDOST, DDX17, DDX19B, DDX21, DDX39A, DDX39B, DDX3X, DDX3Y, DDX41, DDX42, DDX46, DDX5, DDX6, DEGS1, DEK, DENR, DHCR24, DHCR7, DHODH, DHRS7B, DHX15, DHX30, DHX38, DHX9, DIAPH1, DIMT1, DIS3, DLAT, DLD, DLG1, DLST, DNAAF5, DNAH7, DNAI2, DNAJA1, DNAJA2, DNAJA3, DNAJB1, DNAJB11, DNAJB4, DNAJB6, DNAJC10, DNAJC11, DNAJC13, DNAJC19, DNAJC7, DNAJC9, DNM1L, DOCK3, DOK7, DPM3, DPY30, DSC1, DSG1, DSG2, DSP, DTD1, DUT, DYNC1H1, DYNC1I2, DYNC1LI1, DYNLL1, DYNLL2, DYNLRB1, EBNA1BP2, ECHS1, ECI1, ECPAS, EDC4, EEA1, EEF1A1, EEF1A2, EEF1B2, EEF1D, EEF1G, EEF2, EFNB2, EFTUD2, EIF1, EIF1AD, EIF1AX, EIF2B4, EIF2S1, EIF2S2, EIF2S3, EIF3A, EIF3B, EIF3CL, EIF3D, EIF3E, EIF3F, EIF3G, EIF3H, EIF3L, EIF3M, EIF4A1, EIF4A2, EIF4A3, EIF4B, EIF4G1, EIF4G2, EIF4H, EIF5, EIF5A, EIF5B, EIF6, ELAVL1, ELOB, ELOC, ELP1, EMC1, EMC10, EMC2, EMC3, EMC4, EMD, ENAH, ENO1, EPB41, EPB41L3, EPHX1, EPRS1, ERGIC1, ERH, ERLIN2, ERP29, ERP44, ESD, ESYT1, ETFA, ETFDH, EXOC7, EXOSC7, EZR, F11R, FAF2, FAM162A, FAM241B, FAM3C, FANCD2, FANCI, FAR1, FARSB, FASN, FAU, FBXW2, FDFT1, FECH, FERMT2, FH, FHL1, FHOD1, FIGNL1, FIP1L1, FIS1, FKBP3, FKBP4, FKBP8, FLNA, FLNB, FLOT1, FN3KRP, FNBP1, FOXK1, FOXK2, FRG1, FTSJ3, FUBP1, FUBP3, G3BP1, G6PD, GALK1, GALNT2, GAMT, GANAB, GAPDH, GART, GCC2, GCDH, GCN1, GDI1, GDI2, GDPD1, GEMIN5, GGH, GHDC, GIGYF2, GLB1L2, GLG1, GLIPR2, GLO1, GLRX3, GLUD1, GLUL, GMPS, GNA11, GNA13, GNAI1, GNAI2, GNAI3, GNAQ, GNAS, GNB1, GNB2, GNG12, GNL1, GNPAT, GOLGA6L7, GOLGB1, GORASP2, GOT1, GOT2, GPAA1, GPATCH8, GPD2, GPHN, GPI, GPKOW, GPR180, GPRASP1, GPX1, GRHPR, GRIN2A, GRN, GRPEL1, GRWD1, GSK3B, GSR, GSTO1, GSTP1, GTF2B, GTF2E1, GTF2H1, GTF2H3, GTF2I, H1-10, H1-2, H2AC11, H2AC18, H2AX, H2AZ1, H2BC11, H2BC12, H2BC17, H2BC18, H4C16, HACD3, HACL2, HADH, HADHA, HADHB, HAT1, HAX1, HBB, HBS1L, HCCS, HCFC1, HDAC1, HDAC2, HDGF, HDHD5, HEATR1, HEATR3, HEBP1, HECTD1, HECTD3, HECW1, HIBADH, HIGD1A, HINT1, HINT2, HJURP, HLA-C, HM13, HMGB1, HMGB2, HMGB3, HMGCL, HMOX2, HNRNPA1, HNRNPA2B1, HNRNPAB, HNRNPC, HNRNPD, HNRNPF, HNRNPH1, HNRNPH2, HNRNPH3, HNRNPK, HNRNPM, HNRNPR, HNRNPU, HNRNPUL1, HOOK1, HOOK3, HPRT1, HSD17B10, HSD17B11, HSD17B12, HSD17B4, HSD17B7, HSDL2, HSP90AA1, HSP90AB1, HSP90B1, HSPA1B, HSPA1L, HSPA2, HSPA4, HSPA4L, HSPA6, HSPA8, HSPA9, HSPB1, HSPBP1, HSPD1, HSPE1, HSPG2, HSPH1, HTATSF1, HUWE1, IARS1, ICMT, IDH1, IDH3A, IDH3B, IDH3G, IGF2BP1, IGF2BP3, IGF2R, IK, ILF2, IMMT, IMPDH2, ING1, ING2, INPP5F, INTS7, IPO11, IPO4, IPO5, IPO7, IPO9, IQGAP1, IQGAP2, IRS4, ITPA, ITPR2, JUP, KARS1, KCMF1, KCTD12, KDM2A, KHDRBS1, KHSRP, KIF11, KPNA2, KPNA3, KPNA6, KPNB1, KPRP, KRABD2, KRR1, KRTCAP2, LAMP1, LAMTOR1, LANCL2, LARS1, LARS2, LBR, LCLAT1, LDHA, LDHB, LETM1, LGMN, LIMA1, LIN9, LMAN1, LMAN2, LMAN2L, LMF2, LMNB1, LMNB2, LOC102724023, LOC102724594, LONP1, LONP2, LRPPRC, LRRC47, LRRC59, LSM2, LSR, LSS, LTA4H, LUC7L, LUC7L2, LUC7L3, LYAR, LYN, MAGED1, MAGED2, MANF, MAP4, MAPK1, MAPK3, MAPK9, MAPRE1, MARCKS, MARCKSL1, MAT2A, MAVS, MAX, MBD3, MBLAC2, MCCC2, MCM2, MCM3, MCM4, MCM5, MCM6, MCM7, MCMBP, MCTS1, MDH1, MDH2, MDN1, MED25, MED29, METAP1, METTL13, MFAP1, MFN2, MIF, MKX, MLEC, MLLT11, MMAB, MMS19, MRPL1, MRPL10, MRPL12, MRPL28, MRPL50, MRPS23, MRPS26, MRPS30, MRPS5, MRTO4, MSH2, MSH6, MSI2, MSN, MT-ATP6, MT-CO2, MTA2, MTAP, MTCH2, MTHFD1, MTHFD1L, MTHFD2, MTPN, MTREX, MTX2, MTX3, MXI1, MYH10, MYH9, MYL12B, MYL6, MYO1B, MYO1C, MYO1D, MYO6, MZT2A, MZT2B, NAA10, NAA15, NAA25, NAA35, NACA, NACA2, NAMPT, NAP1L1, NAP1L4, NAT10, NAT14, NAV3, NCAPD2, NCAPH, NCBP1, NCEH1, NDC1, NDUFA5, NDUFAB1, NDUFAF2, NDUFB4, NDUFS1, NDUFS2, NDUFS3, NDUFS8, NDUFV2, NEB, NELFA, NELFB, NELFCD, NF1, NFKB1, NFS1, NHERF1, NIFK, NIPSNAP1, NIPSNAP2, NME1, NME1-NME2, NMT1, NNT, NOLC1, NOMO2, NONO, NOP56, NPC1, NPEPPS, NPLOC4, NPM1, NRAS, NSDHL, NSF, NSFL1C, NSUN2, NTPCR, NUBP1, NUCKS1, NUCLEOLIN, NUDC, NUDT21, NUDT5, NUMA1, NUP107, NUP133, NUP155, NUP160, NUP188, NUP205, NUP210, NUP214, NUP35, NUP43, NUP50, NUP54, NUP85, NUP93, OAT, OBSL1, OCIAD1, OCLN, OGDH, OLA1, OPA1, OSBP, OSGEP, OSTC, P3H1, P4HA1, P4HB, PA2G4, PABPC1, PABPC4, PACC1, PAG1, PAPPA, PARK7, PARP1, PAWR, PCBP1, PCBP2, PCMT1, PCNA, PCNP, PCSK6, PCYOX1, PDAP1, PDCD10, PDCD2, PDCD2L, PDCD6, PDCD6IP, PDE12, PDHA1, PDHB, PDIA3, PDIA4, PDIA6, PDK1, PDK2, PDS5A, PDXDC1, PDXK, PEBP1, PEF1, PEX11B, PFDN4, PFKL, PFKM, PFKP, PFN1, PFN2, PGAM1, PGD, PGK1, PGLS, PGM1, PGRMC1, PGRMC2, PHAX, PHB1, PHB2, PHF23, PHF5A, PHF6, PHGDH, PI4KA, PICALM, PIGK, PIGS, PIGT, PIN1, PKM, PKN2, PLEC, PLIN3, PLK1, PLOD1, PLS3, PML, PMPCB, PNP, POLA1, POLD1, POLD2, POLD3, POLR2A, POLR2B, POLR2E, PON2, POP1, POTEE, POTEF, PPA1, PPA2, PPIA, PPIB, PPIL3, PPIL4, PPM1B, PPOX, PPP1CA, PPP1CB, PPP1R12A, PPP2CA, PPP2CB, PPP2R1A, PPP5C, PPP6R1, PPP6R3, PPT1, PPY, PQBP1, PRAF2, PRDX1, PRDX2, PRDX3, PRDX4, PRDX5, PRDX6, PREB, PREP, PRIM2, PRKACA, PRKACB, PRKAR1A, PRKAR2A, PRKCSH, PRKDC, PRMT1, PRMT5, PRPF19, PRPF4, PRPF6, PRPF8, PRPS1, PRXL2A, PSAP, PSEN1, PSMA1, PSMA2, PSMA4, PSMA6, PSMA7, PSMB1, PSMB2, PSMB4, PSMB5, PSMB7, PSMC1, PSMC2, PSMC3, PSMC4, PSMC5, PSMC6, PSMD1, PSMD11, PSMD12, PSMD13, PSMD2, PSMD3, PSMD4, PSMD8, PSMD9, PSME1, PSME3, PSME3IP1, PTBP1, PTCD3, PTGES2, PTGES3, PTPN1, PTPRF, PUF60, PYCR1, PYCR2, PYCR3, QKI, RAB10, RAB11B, RAB14, RAB18, RAB1A, RAB1B, RAB21, RAB24, RAB2A, RAB2B, RAB35, RAB3D, RAB3GAP1, RAB43, RAB5A, RAB5B, RAB5C, RAB6A, RAB7A, RAB8A, RABL3, RAC1, RACK1, RAD50, RALA, RAN, RANBP1, RANBP2, RANGAP1, RAP1A, RAP1B, RAP2B, RAPSN, RARS1, RASA3, RBBP4, RBBP7, RBM10, RBM14-RBM4, RBM22, RBM26, RBM34, RBM39, RBM4, RBM8A, RBMX, RCC1, RCC2, RCN2, RDH11, REEP6, RELA, RER1, RETREG3, RFC2, RFC4, RFC5, RHBDD2, RHBDF2, RHOA, RHOG, RHOT1, RHOT2, RINT1, RLN2, RMDN1, RNF114, RNF130, RNF2, RNH1, RNPEP, RO60, RP2, RPA1, RPA2, RPL10, RPL10A, RPL11, RPL12, RPL13, RPL13A, RPL14, RPL15, RPL17-C18orf32, RPL18, RPL18A, RPL19, RPL21, RPL22, RPL23, RPL23A, RPL24, RPL26, RPL27, RPL27A, RPL28, RPL29, RPL3, RPL30, RPL31, RPL32, RPL34, RPL35, RPL35A, RPL36, RPL36A-HNRNPH2, RPL37A, RPL38, RPL39, RPL4, RPL5, RPL6, RPL7, RPL7A, RPL8, RPL9, RPLP0, RPLP1, RPLP2, RPN1, RPN2, RPRD1A, RPRD2, RPS10, RPS11, RPS12, RPS13, RPS14, RPS15, RPS15A, RPS16, RPS17, RPS18, RPS19, RPS2, RPS20, RPS23, RPS24, RPS25, RPS26, RPS27, RPS27A, RPS27L, RPS28, RPS3, RPS3A, RPS4X, RPS5, RPS6, RPS7, RPS8, RPS9, RPSA, RRAS2, RRBP1, RRM1, RRM2, RRP12, RRP1B, RSL1D1, RSU1, RTCB, RTN1, RTN3, RTN4, RTRAF, RUVBL1, RUVBL2, S100A8, S100A9, SACM1L, SAMHD1, SAMM50, SAP130, SAP30, SAP30L, SAR1A, SARS1, SART1, SCAF4, SCAMP2, SCAMP3, SCARB2, SCCPDH, SCD, SCFD1, SCYL1, SDCBP, SDHA, SDHB, SEC11A, SEC13, SEC16A, SEC22B, SEC23A, SEC23B, SEC24B, SEC24C, SEC31A, SEC61B, SEC63, SECISBP2, SEH1L, SEL1L, SEMA4A, SERBP1, SERINC1, SERPINB6, SERPINH1, SET, SF1, SF3A1, SF3A2, SF3A3, SF3B1, SF3B2, SF3B3, SF3B4, SF3B5, SF3B6, SFPQ, SFXN1, SGPL1, SGTA, SH3GL1, SHMT1, SHMT2, SHPK, SIGMAR1, SIN3A, SIN3B, SINHCAF, SIPA1L1, SKIC3, SKP1, SLC12A1, SLC12A2, SLC12A6, SLC16A1, SLC1A5, SLC25A1, SLC25A10, SLC25A11, SLC25A13, SLC25A22, SLC25A28, SLC25A3, SLC25A4, SLC25A5, SLC25A6, SLC27A4, SLC2A1, SLC30A7, SLC35F2, SLC3A2, SLC5A6, SLC7A5, SLCO3A1, SLIRP, SMARCC1, SMC2, SMC3, SMC4, SMPDL3B, SMU1, SNAP23, SND1, SNRNP200, SNRNP70, SNRPA, SNRPA1, SNRPB, SNRPB2, SNRPC, SNRPD1, SNRPD2, SNRPD3, SNRPE, SNRPF, SNRPG, SNW1, SNX5, SOD1, SORT1, SPCS2, SPCS3, SPECC1L, SPTAN1, SPTBN1, SPTBN2, SPTLC1, SPTLC2, SQSTM1, SRC, SRM, SRP14, SRP54, SRP68, SRP72, SRP9, SRPK1, SRPRB, SRRM1, SRRM2, SRRT, SRSF1, SRSF2, SRSF3, SRSF4, SRSF5, SRSF6, SSB, SSBP1, SSR3, SSR4, ST13, STAT5B, STAU1, STIM1, STIP1, STMN1, STOM, STOML2, STRAP, STRN4, STT3A, STT3B, STUB1, STX12, STX4, STX7, STX8, SUB1, SUCLG1, SUCLG2, SUDS3, SUGP1, SUMO2, SUPV3L1, SURF4, SYAP1, SYNJ2BP-COX16, TACO1, TAF10, TAF4, TAF5, TAF6, TAF8, TAGLN2, TAMM41, TARDBP, TARS1, TARS2, TBC1D10B, TBC1D4, TCAF1, TCEA1, TCF25, TCOF1, TCP1, TECR, TELO2, TERF2IP, TFAM, TFCP2, TFG, TFRC, TGM3, THOC1, THOC2, THOC6, TIMM10, TIMM13, TIMM22, TIMM23, TIMM44, TIMM50, TIMM8B, TIMM9, TK1, TKT, TLN1, TM9SF2, TM9SF3, TM9SF4, TMA16, TMCO1, TMED1, TMED10, TMED4, TMED5, TMEM109, TMEM11, TMEM115, TMEM126A, TMEM14C, TMEM165, TMEM179B, TMEM205, TMEM209, TMEM263, TMEM33, TMEM43, TMIE, TMOD3, TMPO, TMPRSS11B, TMT1A, TMX1, TNRC18, TOM1L2, TOMM20, TOMM22, TOMM6, TOMM70, TOP1, TOR1AIP1, TPI1, TPM3, TPR, TPT1, TRAP1, TRIM28, TRIM4, TRIP12, TRMT10C, TRMT112, TRMT61B, TSHZ1, TSNAX, TSR1, TTC1, TTC4, TTK, TUBA1A, TUBA1B, TUBA1C, TUBA4A, TUBA8, TUBAL3, TUBB, TUBB2A, TUBB2B, TUBB3, TUBB4A, TUBB4B, TUBB6, TUBB8, TUFM, TXN, TXNDC5, TXNL1, TYMS, U2AF2, UBA2, UBAP2L, UBE2E1, UBE2L3, UBE2V1, UBE3C, UBQLN2, UBR4, UBR5, UBXN1, UBXN4, UCK2, UFD1, UGGT1, UMPS, UNC119B, UNC45A, UPF1, UPF3B, UQCRB, UQCRC1, UQCRC2, URB2, USP11, USP16, USP19, USP39, USP48, VAMP2, VAMP3, VAMP7, VAPA, VAPB, VARS1, VAT1, VCP, VDAC1, VDAC2, VDAC3, VIM, VKORC1, VKORC1L1, VPS11, VPS35, VPS4A, VPS4B, VTA1, WBP11, WDHD1, WDR1, WDR33, WDR6, WDR77, WDR82, WFS1, WNK1, WWP2, XPO1, XPO4, XPO5, XPO7, XPOT, XRCC1, XRCC5, XRCC6, XRN2, XXYLT1, YARS1, YBX1, YBX3, YEATS2, YME1L1, YTHDF2, YWHAB, YWHAE, YWHAG, YWHAH, YWHAQ, YWHAZ, ZC3H4, ZC3HAV1, ZDHHC5, ZMPSTE24, ZNF207, ZNF24, ZNF316, ZNF428, ZNF503, ZNRD2, ZPR1, ZW10, ZZEF1

Column: media-4.xlsx-FOR_FIGURE-NCBI_Gene
Genes (22): ARID4A, ARID4B, BRMS1, BRMS1L, CUL1, FBXO3, HDAC1, HDAC2, ING1, ING2, OGT, RBBP4, RBBP7, SAP130, SAP30, SAP30L, SIN3A, SIN3B, SINHCAF, SKP1, SUDS3, USP11
